Paper: PMC9558535
Source: Rummagene, which extracts columns of genes from supplementary tables. Genes are given as human symbols even where the study used another organism, and not in the table's order.

Column: cancers-14-04583.nxml--Unnamed_1
Caption: [24] to assess the association between cell surface markers of different types of TIIC (**Table 2**)  TCIRG1 and immune cell biomarkers in RCC were correlated using GEPIA2 and Timer2.0Gene MakerCD8ACD8BCD3DCD3ECD2CD19CD79ACD86CD115CCL2CD68IL-10INOSIRF5COX2CD163VSIG4MS4A4ACD66bCD11bCCR7KIR2DL1KIR2DL3KIR2DL4KIR3DL1KIR3DL2KIR3DL3KIR2DS4HLA-DPB1HLA-DQB1HLA-DRAHLA-DPA1BCDA-1BCDA-4CD11cT-betSTAT1STAT4IFN-γTNF-αGATA3STAT6STAT5AIL-13BCL6IL-21STAT3IL17AFOXP3CCR8STAT5BTGFβ
Genes (43): FOXP3, MT-CO2, CD163, KIR3DL1, CD79A, IL17A, KIR3DL2, IL13, HLA-DPB1, KIR3DL3, CD2, KIR2DS4, CD8A, HLA-DRA, KIR2DL3, STAT6, STAT3, STAT4, HLA-DQB1, CD86, MS4A4A, CSF1R, TBX21, VSIG4, STAT5B, CD3D, CCL2, BCL6, CD8B, STAT5A, CD68, CD3E, GATA3, HLA-DPA1, IL10, KIR2DL1, CD19, KIR2DL4, CEACAM8, STAT1, IRF5, CCR7, CCR8
